Paper: PMC7554999
Source: Rummagene, which extracts columns of genes from supplementary tables. Genes are given as human symbols even where the study used another organism, and not in the table's order.

Column: antioxidants-09-00904.nxml--Unnamed_7
Caption: methylation of KEAP1 was described, were included into the computational analysis (Supplemental Table S3). **Table 4**  Regulatory features co-localizing with KEAP1 CpGsNameE2F6E2F6_(H-50)CTCFPOLR2APHF8MAXV$GR_Q6
Genes (5): POLR2A MAX CTCF PHF8 E2F6
